Paper: PMC12838717
Gene lists read by software from the paper's tables and supplementary files (Rummagene). Names were converted to human gene symbols, whatever the organism studied; row order is not kept.

Column: biomolecules-16-00054.nxml-Table_1-Unnamed_0
Genes (13): CA1, CA10, CA11, CA12, CA13, CA2, CA3, CA4, CA5A, CA6, CA7, CA8, CA9
